Paper: PMC8059806 (part 42 of 52)
Gene lists read by software from the paper's tables and supplementary files (Rummagene). Names were converted to human gene symbols, whatever the organism studied; row order is not kept.

Column: pone.0249406.s001.xlsx-2488-Unnamed_1
Genes (1236): ABCA4, ABCC5, ABCD4, ABHD10, ABT1, ABTB3, ACBD3, ACRV1, ACSBG1, ACSL1, ACSL5, ACTR1A, ACVR2A, ACYP2, ADAM12, ADAT1, ADGB, ADGRD1, ADK, ADORA3, ADRA1A, AGO4, AGT, AK2, AK3, AK9, AKAP10, AKIRIN1, ALDH3A2, ALDOA, ALG8, ALKBH2, ALLC, AMIGO1, ANAPC13, ANKH, ANKIB1, ANKRD10, ANKRD17, ANKRD22, ANKRD26, ANKRD27, ANKRD40, ANKRD49, ANKRD6, ANTXR1, ANTXR2, ANXA4, AOAH, AP1G1, AP3B1, APBA2, APC, APOBEC3A, APP, APPL2, AQP1, AQP3, ARFGEF1, ARFIP1, ARG1, ARL6, ARL6IP6, ARLN, ARMC10, ARMCX1, ASB15, ASB16, ASB8, ASF1B, ASPN, ATAD1, ATG14, ATOH8, ATP2A3, ATP2B1, ATP2B3, ATP6V0D2, ATP6V1G1, ATP6V1G2, AUP1, AVEN, B2M, B3GNT5, B4GALT2, BAALC, BAG4, BAMBI, BAZ2A, BCAR3, BCAT1, BCL2A1, BCL2L2, BCO1, BEX3, BIRC5, BLNK, BLOC1S2, BLOC1S4, BLTP3B, BMS1, BOLL, BORA, BPNT1, BPNT2, BRAF, BRCC3, BRK1, BTG1, BUB1B, BYSL, BZW2, C1QC, C4orf33, C5AR2, C8A, C9, CA13, CAB39, CABLES1, CABYR, CADPS2, CALB1, CALHM2, CALU, CAMK2N1, CAMKV, CAPN13, CAPN8, CAPNS1, CAPZA1, CARMIL1, CASC3, CATSPERG, CATSPERT, CAVIN2, CBLN4, CCAR2, CCDC127, CCDC3, CCDC43, CCDC59, CCDC69, CCDC85C, CCDC92, CCDC93, CCL24, CCNA1, CCNG2, CCNI, CCNQ, CCNT1, CCR1, CCR5, CD177, CD1A, CD200R1, CD300LG, CD302, CD36, CD38, CD46, CD47, CD86, CD9, CDC16, CDC27, CDC40, CDC42BPA, CDC42BPG, CDC42EP4, CDC50A, CDH3, CDK18, CDKN2AIP, CDS2, CELF2, CELF3, CENPA, CENPC, CENPH, CENPI, CENPO, CEP120, CEP290, CEP97, CFAP69, CFAP97, CH25H, CHCHD3, CHD1, CHD2, CHODL, CHORDC1, CHP2, CHRDL1, CHST1, CHST2, CHUK, CIAPIN1, CILK1, CIPC, CISD2, CITED2, CKAP2, CLCN2, CLDN16, CLDND1, CLEC1A, CLEC6A, CLIC2, CLINT1, CLIP1, CLK2, CLK4, CLPB, CLTRN, CMTM4, CNOT2, CNOT9, CNP, COA5, COG2, COIL, COL11A1, COL1A2, COL3A1, COL8A1, COPS7B, CORO7, COTL1, COX10, CPEB2, CPEB4, CPNE3, CPNE8, CPTP, CPXM2, CR2, CRABP2, CREB1, CREBBP, CREBL2, CRISP3, CRLS1, CROT, CRP, CSF1R, CSN2, CSNK1G3, CSTA, CSTF1, CT55, CTCFL, CTSS, CTTNBP2NL, CUBN, CUL3, CUTA, CUX2, CWF19L1, CXCL17, CXCL3, CYCS, CYP19A1, CYP2S1, CYP2U1, CYP3A5, CYP4V2, DAB2, DAGLB, DAPP1, DBX1, DCLK1, DCPS, DCTD, DDAH1, DDX28, DDX31, DDX6, DEF6, DEFB4A, DEK, DERL2, DGKE, DGKI, DHX58, DIAPH3, DIP2B, DIRAS3, DIS3L, DLG5, DLX4, DMP1, DNAJB9, DNAJC11, DNAJC18, DNAJC27, DNMBP, DOCK5, DOCK7, DPH6, DPT, DPYD, DRAM2, DRD1, DSG1, DTD1, DUS4L, DUSP14, DUSP18, DUSP6, DYNLT1, DYNLT3, E2F6, EAPP, ECHDC1, EDNRA, EEF1A1, EEF1AKMT3, EEF2, EFCAB6, EHBP1L1, EHD2, EHHADH, EID1, EIF1AX, EIF2A, EIF2AK1, EIF2AK2, EIF3B, EIF3J, EIF4H, ELAVL1, ELK4, ELMO2, ELMOD2, ELOF1, ELOVL4, ELOVL5, ELP3, EML4, EMP2, ENPEP, EOGT, EPAS1, EPB41L1, ERCC6L2, EREG, ERGIC1, ERLIN2, ERP27, ESM1, ESRRB, EXOC6, EXOSC10, EXT2, EXTL2, F2R, F3, FABP9, FAM124B, FAM151B, FAM161B, FAM162B, FAM167A, FAM168B, FAM199X, FAM216B, FAM32A, FAM3C, FANCE, FAR2, FATE1, FBXL16, FBXL2, FBXL8, FBXO10, FBXO3, FBXO36, FBXO7, FBXW4, FCHO2, FCSK, FGB, FGD5, FGF2, FGF20, FIBIN, FKBP14, FKBP3, FKRP, FLRT3, FMNL3, FMOD, FNTA, FOLH1, FOS, FOXA3, FOXP1, FRMD6, FRRS1, FSTL5, FTO, FTSJ1, FUT1, FUT4, FUT8, FXYD6, FZD1, G3BP2, G6PC1, GABRP, GADD45B, GADL1, GALC, GALNT17, GALNTL5, GAN, GARNL3, GAS2, GATB, GATM, GCA, GCN1, GDAP1, GDE1, GFPT1, GFPT2, GFRA1, GGCT, GIMAP4, GJA1, GJB2, GKAP1, GKN2, GNAL, GNG4, GNG7, GOT2, GPN3, GPR19, GPR52, GPR65, GPR84, GPX7, GPX8, GRAMD4, GRIA2, GRP, GRPEL2, GTF2F2, GTF2H3, GTPBP10, GTPBP8, GUCY1B1, H1-3, H2BC21, H3-3A, H3-5, HABP4, HACD3, HACE1, HADHA, HAL, HAO1, HAO2, HAPSTR1, HARBI1, HARS1, HAS2, HASPIN, HAUS2, HAVCR2, HBP1, HCFC1R1, HDHD2, HEATR3, HECW2, HERC3, HGS, HIBADH, HIF3A, HINT3, HKDC1, HMGN4, HNMT, HNRNPA2B1, HNRNPH1, HOMER1, HOOK3, HORMAD1, HOXA9, HOXB9, HP1BP3, HPRT1, HRC, HS3ST5, HSD17B13, HSDL1, HSDL2, HSPA14, HSPBAP1, HTATIP2, ICA1, IFRD1, IFT54, IKZF2, IKZF5, IL12RB2, IL1A, IL1RAP, IL4R, INA, INPP1, INPP5K, INTS4, IPO5, IQCB1, IRAG1, IRAK3, IRX5, ISM1, ITGA3, ITGA8, ITGB8, ITK, ITPRIP, JAG1, JAGN1, JAK1, JKAMP, JPH1, KAT7, KCNB1, KCNC1, KCNE2, KCNE4, KCNJ10, KCNJ2, KCNMB1, KCNN4, KCTD10, KCTD9, KDM3B, KHDC4, KIF11, KIF20B, KIF3C, KIF7, KIT, KLF10, KLF15, KLF9, KLHL2, KLHL20, KLHL29, KLHL8, KLHL9, KLK7, KLRD1, KREMEN2, KRI1, KRIT1, KRT1, LAMP2, LAPTM5, LARS2, LCORL, LECT2, LETMD1, LHFPL2, LIN7C, LIPA, LMAN1L, LMBRD2, LNX1, LPAR4, LPCAT2, LRATD2, LRIF1, LRRC26, LRRC73, LTBR, LXN, LY6G5B, LY75, LYAR, LYPLAL1, MAGEB4, MAN2A1, MAN2A2, MANBA, MAP2K4, MAP3K15, MAP3K7, MAP3K8, MAPK14, MAPK8, MARCHF7, MASP2, MAT1A, MAT2A, MAT2B, MB, MCAM, MCEE, MCTS1, MDFIC, MED13L, MED17, MEF2A, MEGF10, MEIS1, MEIS2, MEPCE, METTL14, METTL15, METTL16, MFAP3, MFF, MFRP, MGAT4B, MGST1, MICU1, MID1, MIER1, MIPOL1, MIX23, MLLT3, MMADHC, MME, MMP2, MMP20, MMUT, MON1B, MOSPD1, MPZL3, MRAP2, MRAS, MREG, MRO, MRPL20, MRPL34, MRPL48, MRPL49, MRPL53, MRPL57, MRPL9, MRPS12, MSN, MSR1, MSTN, MSX1, MTCH1, MTCL1, MTDH, MTF1, MTFR1, MTHFD2L, MTMR1, MTMR2, MTMR4, MTSS1, MUC15, MVD, MXRA8, MYBPC1, MYL1, MYL11, MYL12B, MYO19, MYO1D, MYOM1, MYOT, N4BP2L1, NAA15, NAA60, NAB1, NACC1, NAPB, NARS1, NAT1, NCAM1, NCAN, NCEH1, NCK1, NCOA7, NDC1, NDE1, NDRG1, NDUFAF6, NDUFS6, NECAP2, NEDD9, NFATC1, NHERF1, NICN1, NIP7, NIPBL, NIPSNAP1, NIT2, NKAPL, NKG7, NKIRAS1, NME7, NOD2, NPL, NPPA, NPY5R, NRAS, NRSN1, NSD3, NSF, NSG2, NSL1, NT5C2, NT5C3A, NTRK2, NUCB1, NUDT12, NUDT16L1, NUDT4, NUP188, NUP43, NUP58, NUP93, NUS1, NWD1, NXNL2, OASL, OGFOD2, OGN, OLR1, OPTC, OR12D2, ORC2, ORC5, OSBP, OSR1, OTUD4, OXR1, P2RY13, P2RY6, P4HA3, PAAF1, PABPC4, PACSIN1, PADI1, PAH, PAK5, PAK6, PALM2AKAP2, PALS1, PANX2, PAQR3, PAQR8, PARN, PARP11, PARP16, PASK, PCDHA13, PCDHGA2, PCDHGC3, PCGF5, PCK1, PCMTD1, PDCL, PDE1A, PDE6C, PDGFRA, PDK4, PDLIM2, PDLIM3, PDRG1, PDSS2, PDXDC1, PDYN, PEAR1, PEX1, PGK1, PGM2, PGM2L1, PGM5, PGPEP1, PGRMC1, PHETA2, PHF12, PHYHD1, PHYHIPL, PID1, PIGM, PIGN, PIGR, PIK3C3, PITPNA, PITPNB, PIWIL4, PKIA, PKLR, PLA2G12A, PLA2G4F, PLAC8, PLCB4, PLCD4, PLD5, PLEKHB2, PLEKHM1, PLEKHO2, PLG, PLN, PLOD1, PLOD2, PLPBP, PLSCR4, PMP22, PNMA2, PNMA8A, PNPLA1, PNRC2, POC1B, POGK, POGLUT1, POLD3, POLK, POLR1H, POLR3H, POMK, PON1, PON2, PORCN, POU2AF1, PPARGC1A, PPEF1, PPIE, PPIL1, PPM1K, PPM1M, PPP1CB, PPP1CC, PPP1R16B, PPP1R3C, PPP2CA, PPP2R2A, PPP2R3A, PPP4R3B, PPP6R3, PRDM1, PRELID3B, PREX2, PRKAA1, PRKAR2B, PRKCSH, PRKRA, PRNP, PRPF18, PRPF38A, PRSS35, PRUNE1, PRUNE2, PSEN1, PTCD2, PTN, PTPN11, PTPRK, PTPRZ1, PUM1, PUS1, PUSL1, QRSL1, RAB10, RAB19, RAB26, RAB2A, RAB32, RAB3A, RAB3C, RAB40C, RAB5C, RAB6A, RAB7B, RABGAP1L, RAD51, RAD9B, RAF1, RANBP10, RANBP9, RAP1B, RAP2B, RAPGEF4, RASA3, RASEF, RASGEF1B, RASGRP1, RB1CC1, RBM27, RBM46, RBMS2, RBMX, RCBTB2, RCSD1, RDH8, RDX, RELCH, REPS1, RFC5, RFK, RFWD3, RFX2, RGS16, RGS7BP, RHOF, RICTOR, RIMS2, RIOK3, RIPK3, RMND1, RNASEL, RND3, RNF114, RNF126, RNF144B, RNF34, RPGRIP1L, RPH3AL, RPL22L1, RPL35, RPL5, RPL7, RPP30, RPRD1B, RPS6KA3, RPUSD1, RRS1, RTL8C, RTN4, RUBCNL, S1PR3, SACM1L, SAMD3, SAMD8, SAPCD1, SAR1B, SASH3, SBDS, SBF2, SC5D, SCAF11, SCARB1, SCARB2, SCG5, SCGN, SCHIP1, SCN2A, SCN8A, SCYL3, SEC23A, SEC24A, SEC31B, SEH1L, SERTAD4, SETMAR, SF1, SF3B1, SFRP1, SFXN2, SGCG, SGMS1, SGPL1, SGSM1, SH2D4B, SH3BGRL, SHC1, SHE, SHISA2, SHMT1, SHPK, SHROOM3, SIAH1, SIDT2, SIGLEC1, SIPA1L1, SIRT1, SIRT3, SIX3, SKA3, SKAP2, SKP1, SLA, SLA2, SLAMF6, SLC11A2, SLC12A6, SLC14A1, SLC16A7, SLC17A2, SLC17A6, SLC19A3, SLC20A2, SLC25A38, SLC25A48, SLC31A1, SLC35A3, SLC35A5, SLC38A5, SLC46A1, SLC48A1, SLC49A4, SLC4A3, SLC4A7, SLC6A1, SLC6A12, SLC6A14, SLC71A1, SLC71A2, SLCO1A2, SLTM, SLU7, SMAD4, SMAD5, SMAP2, SMYD1, SNRPA1, SNX10, SNX20, SNX4, SOCS5, SORBS2, SOX5, SP140L, SPARC, SPATA2, SPATA20, SPATA4, SPATA6L, SPG11, SPIN2B, SPN, SPON1, SPRED1, SPRY1, SPRY2, SPTLC1, SPTSSA, SRGN, SRP19, SRSF2, SS18, ST3GAL6, ST6GALNAC5, STAM, STAR, STAT1, STAT2, STC1, STIM1, STING1, STK26, STK32A, STK36, STK38L, STX18, STX1B, STXBP5, SUMO3, SUPT4H1, SUPV3L1, SUSD4, SUV39H1, SUV39H2, SWAP70, SWI5, SYNE1, TAB2, TADA1, TAF7, TAF8, TBX20, TCAF1, TCF12, TCF3, TCF7, TCHHL1, TENT5D, TESK1, TEX261, TFAP2C, TFDP2, TFE3, TFR2, TGOLN2, THEMIS, THUMPD2, TIMM13, TIPE1, TKFC, TM2D2, TMBIM1, TMC4, TMCO5A, TMED7, TMEM106C, TMEM117, TMEM161A, TMEM167A, TMEM170A, TMEM215, TMEM216, TMEM231, TMEM278, TMEM38A, TMEM45B, TMEM50B, TMEM65, TMEM68, TMOD1, TMPRSS15, TMUB2, TMX4, TNFRSF19, TNFRSF9, TNFSF18, TNFSF8, TNKS, TNS4, TOMM6, TOPBP1, TOPORS, TOX4, TPD52, TPD52L1, TPM2, TRIAP1, TRIM44, TRIM6, TRIT1, TRMT13, TSLIG3C, TSNAX, TSPAN14, TSR2, TTC14, TTLL11, TUBAL3, TUBG1, TXNIP, TXNL4B, U2AF1L4, UAP1, UBA6, UBD, UBE2A, UBE2D1, UBE2D2, UBE2K, UBR3, UBR5, UBXN2A, UGT2A3, UGT8, UHRF1, ULK2, UNC13B, UPF3A, UPF3B, URGCP, URI1, USP21, USP54, UTP23, VAMP1, VAT1L, VAV2, VEZF1, VGLL2, VMA21, VPS36, VSTM2A, VTI1A, WARS1, WASL, WDR17, WDR44, WDR45B, WDR55, WFIKKN2, WIPF1, WNT2, WSB2, YBX1, YEATS2, YTHDF3, YWHAE, YWHAQ, ZBTB1, ZBTB44, ZBTB8A, ZBTB9, ZC3H15, ZCCHC12, ZCCHC3, ZCCHC7, ZCCHC9, ZDHHC16, ZDHHC17, ZIC2, ZKSCAN8, ZMAT2, ZMAT3, ZMYM3, ZMYND11, ZNF135, ZNF148, ZNF181, ZNF184, ZNF2, ZNF200, ZNF266, ZNF286A, ZNF317, ZNF383, ZNF385A, ZNF391, ZNF408, ZNF420, ZNF483, ZNF514, ZNF570, ZNF583, ZNF644, ZNF674, ZNF740, ZNF891, ZPBP2, ZSCAN12, ZZZ3

Column: pone.0249406.s001.xlsx-2488-Unnamed_2
Genes (2116): AACS, AARS1, ABCA4, ABCC5, ABHD17B, ABHD17C, ABI1, ABLIM3, ABRA, ABRACL, ABT1, ACAA2, ACADL, ACADM, ACAT2, ACBD3, ACD, ACER1, ACER3, ACLY, ACOT13, ACSS3, ACTL6B, ACTL7A, ACVR2A, ADAM23, ADAMTS1, ADAMTS19, ADCY7, ADCYAP1, ADD3, ADGRF5, ADGRL4, ADH4, ADI1, ADIPOQ, ADK, ADPRS, AFM, AGER, AGFG1, AGGF1, AGK, AGPAT5, AGTPBP1, AHCTF1, AK3, AK9, AKAP8, AKAP9, AKIRIN1, ALAS1, ALDH1A1, ALDH1L1, ALDH3A1, ALDH7A1, ALDOA, ALDOB, ALG10, ALG11, ALG12, ALG6, ALKBH1, ALOX12, ALPL, AMDHD1, AMDHD2, AMH, AMN1, AMZ2, ANAPC10, ANAPC16, ANAPC4, ANAPC5, ANGEL2, ANGPTL3, ANK3, ANKFN1, ANKFY1, ANKH, ANKIB1, ANKMY2, ANKRD12, ANKRD13C, ANKRD17, ANKRD26, ANKRD40, ANKRD46, ANKRD49, ANKRD6, ANOS1, ANXA2, ANXA5, AP1G1, AP1M1, APBB2, APH1B, API5, APIP, APLF, APOA1, APOBEC2, APOBEC3A, APOF, APOL1, APOLD1, APOO, APRT, AQP1, AQP4, ARCN1, ARF1, ARF4, ARFGAP3, ARFGEF1, ARFIP1, ARG1, ARHGAP18, ARHGAP4, ARHGDIB, ARHGEF5, ARL5A, ARL5B, ARL6, ARMC10, ARMCX3, ARPP19, ARSB, ART1, ART5, ASB16, ASB3, ASB5, ASH1L, ASPA, ATAD1, ATCAY, ATF1, ATF6, ATF6B, ATG14, ATG4C, ATP11A, ATP13A3, ATP13A4, ATP1A2, ATP1B4, ATP2B1, ATP5F1D, ATP5MC1, ATP5MJ, ATP5PF, ATP5PO, ATP6AP2, ATP6V0A2, ATP6V0D2, ATP6V1A, ATP6V1C1, ATP6V1D, ATP6V1G1, ATP6V1G2, ATRAID, ATXN7L3B, AVEN, AZIN1, B3GALT2, B3GNT5, B4GALT6, B4GALT7, BAALC, BAG2, BAMBI, BANK1, BAZ1B, BBOF1, BBOX1, BBS7, BBS9, BCAR3, BCAS2, BCAT2, BCDIN3D, BCL10, BCOR, BCS1L, BECN1, BET1L, BFAR, BIN3, BLTP3B, BLVRA, BMP2, BMP4, BNIP3, BOD1L1, BORCS8, BPNT1, BRK1, BRMS1L, BSG, BTG1, BTNL2, BUD13, BZW1, C12orf71, C1QTNF7, C2CD5, C5AR2, C6, C8B, CA13, CA5B, CAB39, CACYBP, CAMK2N2, CANX, CAPN5, CAPN8, CAPSL, CAPZA1, CAPZA2, CAPZB, CARNMT1, CASC3, CASP3, CASP9, CAST, CATSPERT, CBLN2, CBR4, CBX5, CC2D1A, CCDC117, CCDC126, CCDC149, CCDC152, CCDC17, CCDC170, CCDC183, CCDC39, CCDC43, CCDC62, CCDC69, CCDC93, CCL11, CCL21, CCL22, CCL8, CCNL2, CCNT2, CCR4, CCSER1, CCT4, CCT5, CCT8, CD14, CD151, CD1A, CD1E, CD200R1, CD38, CD44, CD46, CD47, CD58, CD69, CD8A, CD9, CD93, CD96, CDA, CDC123, CDC16, CDC25C, CDC27, CDC40, CDC42SE2, CDC5L, CDC7, CDCA7, CDH10, CDH11, CDH17, CDH2, CDK20, CDK7, CDKAL1, CDKN1B, CDKN2AIP, CDNF, CDON, CDR2, CDYL, CELF1, CENPA, CENPC, CENPW, CEP120, CEP20, CEP290, CEP43, CEP63, CEP72, CEPT1, CERS2, CFAP97, CGGBP1, CGRRF1, CHCHD1, CHCHD3, CHD1, CHD2, CHD5, CHMP2B, CHMP3, CHN1, CHODL, CHORDC1, CHPT1, CHRAC1, CHRDL1, CHST10, CHST7, CHSY1, CHTF8, CHUK, CIAO1, CIBAR2, CILK1, CIPC, CISH, CITED2, CLCA4, CLCC1, CLCN2, CLCN4, CLDN1, CLDN10, CLDN18, CLDN2, CLDND1, CLEC1A, CLEC4A, CLEC7A, CLHC1, CLINT1, CLIP1, CLK4, CMC1, CMPK1, CMTM6, CNGA1, CNIH1, CNN3, CNOT11, CNOT7, CNR2, CNST, COBL, COG4, COG6, COL17A1, COL8A1, COLEC12, COMMD10, COMMD2, COMMD4, COMMD8, COPB1, COPS2, COPS4, COQ10B, COQ4, CORO1C, CORO2A, COTL1, COX16, COX19, COX6C, CPE, CPEB3, CPEB4, CPLANE1, CPM, CPN1, CPNE8, CPSF2, CPSF4, CPSF6, CPT2, CPTP, CR2, CREB1, CREBBP, CREBRF, CREBZF, CRELD1, CRELD2, CRHBP, CRIPT, CRIPTO, CRISP2, CRISP3, CRISPLD1, CRP, CRYBA1, CSDE1, CSF3, CSGALNACT1, CSH2, CSRNP3, CSTB, CSTF2, CTCFL, CTNND1, CTPS2, CTSK, CTTNBP2NL, CTXN3, CUX2, CWF19L2, CX3CR1, CXCL14, CXCL17, CXCL8, CXCR3, CYB561, CYBB, CYCS, CYP19A1, CYP1A2, CYP20A1, CYP2B6, CYP2U1, CYP4B1, CYP4F2, CYP51A1, CYSLTR2, CYTIP, DAB2, DAP, DAPP1, DARS1, DARS2, DAXX, DAZAP2, DAZL, DBF4, DBNDD2, DBX1, DCAF12, DCAF7, DCLK1, DCN, DCP1A, DCPS, DCUN1D4, DDAH1, DDHD2, DDN, DDR1, DDX10, DDX50, DDX6, DECR1, DECR2, DEK, DENND2B, DENND2C, DENND2D, DERL3, DESI1, DFFA, DGKB, DGKD, DHFR, DHX15, DHX40, DIP2B, DIRAS3, DISP1, DKC1, DKK2, DKK3, DLG5, DLGAP4, DLX4, DMAC2L, DMP1, DNAH5, DNAJC17, DNAJC18, DNAJC21, DNAJC25, DNAJC27, DNASE1L2, DNLZ, DNMBP, DNMT3A, DNTTIP1, DOCK9, DOP1B, DPF2, DPH2, DPH5, DPM1, DPYS, DPYSL2, DPYSL5, DR1, DRC7, DRC8, DSC1, DSC2, DSCC1, DSE, DSG1, DSN1, DSTYK, DTX3L, DUSP14, DUSP18, DUSP19, DYNC2I1, DYNLL2, DZIP1, E2F6, EBAG9, EBP, ECE1, ECHDC1, ECHS1, ECM1, ECT2, EDN2, EDNRA, EEF1AKMT3, EEPD1, EFNA2, EGLN3, EGR1, EI24, EIF1, EIF2AK1, EIF2B2, EIF4A3, EIF4E, EIF4EBP2, EIF4EBP3, EIF4G2, ELAC2, ELAPOR2, ELAVL1, ELAVL4, ELF1, ELL, ELMO1, ELMOD2, ELOC, ELOVL5, ELP3, EMC4, EMC8, EMP3, EMX2, ENC1, ENKUR, ENOPH1, ENTPD3, EPB41L3, EPB41L5, EPCAM, EPHA1, EPS8L1, ERBB3, ERBIN, ERCC3, ERCC6L2, ERI1, ERLIN1, ERLIN2, ERLN, ERP27, ERRFI1, ESD, ESM1, ESYT3, ETFA, ETHE1, ETV1, ETV5, EVI2A, EXO5, EXOC1, EXOC3L4, EXOC5, EXOC7, EXOSC10, EXTL3, EZH1, EZR, F2R, F2RL2, F9, FAABTP, FAF1, FAIM, FAM110A, FAM117B, FAM120A, FAM124B, FAM149A, FAM162B, FAM167A, FAM168B, FAM184B, FAM234A, FAM234B, FAM3C, FAM53C, FANCC, FAP, FAR1, FAR2, FAS, FBH1, FBXL22, FBXO10, FBXW5, FCER1G, FCF1, FCGR3A, FCHO1, FCHO2, FEM1B, FEM1C, FEN1, FEZ1, FEZ2, FGB, FGD5, FGD6, FGF13, FGF2, FGG, FHL2, FHOD3, FITM2, FKBP1A, FKBP1B, FKBP5, FLRT3, FLT3, FMO2, FMO5, FMR1, FNBP1L, FNTB, FOXO4, FPGT, FRMD6, FRZB, FSTL1, FSTL3, FTO, FUBP3, FUZ, FXN, FXR1, FYTTD1, FZD1, GAB1, GAB3, GABRA4, GABRB3, GABRP, GADL1, GALE, GALK2, GALNT1, GAP43, GAPT, GAPVD1, GART, GATA4, GATB, GATD3, GATM, GBE1, GBP4, GCSH, GDAP1, GDF10, GDPD5, GEMIN5, GFRA1, GFRA3, GIGYF2, GIMAP7, GIN1, GINS1, GINS3, GJA1, GJA5, GJB1, GJC1, GLE1, GLRX3, GLRX5, GLUD1, GLYR1, GMCL1, GMFB, GML, GNA11, GNAI1, GNAO1, GNAT2, GNB1, GNG10, GNG4, GNPDA1, GNPDA2, GNPTG, GOLGA1, GOLM2, GOLPH3L, GOSR2, GOT1, GPAA1, GPAM, GPATCH4, GPD2, GPM6B, GPR137, GPR137C, GPR17, GPR183, GPR52, GPR6, GPR65, GPR68, GPR85, GPRASP2, GPRC5C, GPX8, GRB2, GRHL1, GRIA2, GRK4, GRPEL1, GRPEL2, GRSF1, GSDMA, GSKIP, GSPT1, GSTA2, GTF2A1L, GTF2F2, GTF3C2, GTPBP10, GUCY2C, GUCY2D, GYPA, GYPB, GYS2, GZMB, H1-3, H2BC11, H2BC15, HABP4, HACD1, HACD4, HACE1, HADH, HADHB, HAL, HAO1, HAO2, HAPLN1, HARBI1, HAUS2, HAUS3, HAUS5, HAVCR2, HBM, HCFC2, HDGFL1, HEATR6, HEBP2, HECW2, HEMK2, HEPHL1, HERC4, HERC6, HERPUD2, HES1, HES2, HESX1, HEY2, HGD, HHEX, HINT1, HIPK3, HIPK4, HLA-DOA, HLX, HMG20A, HMGCR, HMGCS1, HMGCS2, HMGN2, HMGN4, HMMR, HNRNPA2B1, HNRNPA3, HNRNPLL, HNRNPM, HNRNPU, HOXA9, HOXC4, HP1BP3, HSBP1, HSD17B12, HSD17B13, HSD17B3, HSD17B7, HSD3B7, HSF1, HSPA13, HSPA4, HSPB8, HSPH1, HTR2A, HTR4, HTR5A, HUS1, HYKK, HYLS1, IARS1, IARS2, ID1, IDH1, IDI1, IDO1, IER3IP1, IFI30, IFIT5, IFRD1, IFRD2, IFT22, IGF1, IGF2BP3, IGFBP4, IGFBPL1, IKZF2, IKZF5, IL12RB1, IL21R, IL22, IL2RA, IL33, IL34, IL4, IL4R, ILDR1, IMP4, INO80E, INPP5B, IQGAP1, IRAG1, IRAK4, IRX5, ISOC2, ITFG1, ITGA3, ITGA4, ITGB3BP, ITGB8, ITK, ITM2C, ITPKC, ITPRID2, IVD, JAG1, JAK1, JAKMIP2, JAM2, JAM3, JKAMP, JPH1, JUN, KANSL2, KCNA4, KCNAB1, KCNE4, KCNE5, KCNIP2, KCNJ15, KCNJ16, KCNJ2, KCNK2, KCNMB1, KCNN4, KCNRG, KCTD1, KCTD10, KCTD15, KCTD19, KCTD20, KCTD5, KCTD6, KCTD9, KDM3B, KDM6B, KDR, KGD4, KHDC4, KHDRBS1, KHDRBS2, KHDRBS3, KIAA1143, KIF11, KIF3B, KIF3C, KIF5C, KIFBP, KITLG, KLF11, KLF5, KLF6, KLHDC1, KLHDC2, KLHL13, KLHL17, KLHL18, KLHL20, KLHL29, KLHL32, KRR1, KRT222, KRT71, KRT85, KRTAP4-7, KTN1, L3MBTL3, LACTB2, LAMC1, LAMP5, LANCL1, LAPTM5, LAS1L, LAT2, LAX1, LCORL, LCTL, LDAF1, LDLR, LEO1, LEPROT, LHX2, LIAS, LIG4, LIMA1, LIMCH1, LIN37, LIN7C, LIPA, LITAF, LIX1, LIX1L, LMAN1, LMBR1, LMBRD1, LMOD2, LNP1, LNX1, LOX, LPAR1, LPAR3, LPAR4, LPAR6, LRATD2, LRIF1, LRIG2, LRP12, LRR1, LRRC10, LRRC10B, LRRC42, LRRC47, LRRC71, LRRC8B, LRRTM2, LRRTM3, LSM14A, LSM5, LUC7L, LUC7L3, LUM, LXN, LY6E, LY6G5B, LY6G6C, LY9, LYPD1, LYPLA1, LYPLAL1, LYSMD1, LZTS3, M6PR, MAB21L1, MACO1, MAEL, MAFG, MAGEA11, MAGEF1, MAGI3, MAGOHB, MAK16, MAL2, MALL, MAMDC2, MAN2A2, MANBAL, MAP1LC3B, MAP1S, MAP2K1, MAP3K1, MAP3K6, MAP7D2, MAPK14, MAPK1IP1L, MAPK8, MAPKAPK2, MARCHF6, MARCHF8, MARCKS, MARF1, MAT1A, MAT2A, MBLAC2, MBNL1, MBNL2, MC2R, MC4R, MCL1, MCM3, MCM8, MDFIC, MED14, MED20, MED21, MED28, MED9, MEIS2, MEOX1, MERTK, MESD, MEST, METTL14, METTL15, METTL16, METTL21A, METTL25, MFAP3, MFSD6, MFSD8, MGST3, MIA3, MICALL1, MICU1, MICU2, MID1, MIER1, MINAR2, MINDY3, MIPOL1, MKRN1, MLX, MMD2, MMP1, MMP16, MMP27, MMP7, MMRN1, MMUT, MNS1, MOB4, MOCS3, MOGAT2, MON1B, MORC3, MORF4L1, MORF4L2, MOSPD1, MPDU1, MPDZ, MPHOSPH6, MPV17L, MPZ, MPZL1, MPZL2, MRAP2, MRAS, MRM2, MRPL11, MRPL14, MRPL4, MRPL53, MRPL57, MRPS14, MRTFB, MRTO4, MS4A7, MSANTD4, MSH3, MSL3, MSR1, MSTN, MTA2, MTCL1, MTFR2, MTHFD2, MTMR11, MTMR3, MTMR4, MTMR6, MTPN, MTRF1L, MTSS1, MUC15, MUC21, MVB12A, MXD3, MYADML2, MYB, MYBPC1, MYCBP, MYEF2, MYF5, MYH10, MYL1, MYL4, MYNN, MYO10, MYO19, MYO1B, MYOT, MYOZ2, N4BP2L1, NAA15, NAA50, NAB1, NABP1, NACC1, NAE1, NAIF1, NANP, NAPEPLD, NAPG, NARS1, NAT1, NCOA7, NDE1, NDEL1, NDFIP2, NDN, NDOR1, NDRG1, NDUFAF1, NDUFB2, NDUFB5, NDUFS1, NECAP1, NECAP2, NECTIN4, NEDD1, NEIL1, NEK1, NEK4, NETO1, NEU3, NEURL2, NEUROD1, NEUROD6, NFE2L1, NFIC, NFKB1, NFKBID, NFKBIZ, NHERF2, NHERF4, NHLRC2, NID2, NIPSNAP2, NIPSNAP3A, NKD1, NKX2-1, NKX2-3, NLK, NLRP5, NMD3, NME9, NMT2, NNT, NOD1, NOL10, NOL4, NOP10, NPAS1, NPC2, NR1I3, NR2C2, NR2F1, NR5A2, NRAS, NRIP3, NRSN2, NSL1, NSMCE2, NSUN6, NT5C3A, NT5DC1, NTN4, NTRK2, NUBPL, NUCKS1, NUDCD1, NUDT12, NUDT21, NUDT4, NUDT5, NUDT9, NUF2, NUP133, NUP155, NUP58, NUPR1, NWD1, NXNL2, NXPE4, NXPH2, NXT2, OAS2, OAZ2, OBI1, OCEL1, OCIAD1, OCIAD2, OGT, OLFM3, OLFML3, OPA1, OPALIN, OPTC, OR12D2, ORC2, ORC3, ORC5, ORMDL1, OSBPL11, OSTC, OSTF1, OSTN, OTC, OTUD4, OTX2, OVGP1, OXA1L, OXCT1, P2RY10, P2RY2, P3H4, PABIR1, PABPC1, PACSIN2, PALM2AKAP2, PALMD, PAPSS1, PAQR3, PAQR8, PARD6G, PARP11, PARP8, PARP9, PAXBP1, PBK, PBLD, PCBD1, PCDH18, PCM1, PCMTD1, PCMTD2, PCNA, PCNP, PCTP, PDCL, PDE4B, PDE7B, PDGFD, PDGFRA, PDGFRL, PDHA1, PDK4, PDLIM3, PDLIM5, PDLIM7, PDXDC1, PDZD9, PELI1, PERP, PFKFB1, PFN2, PGF, PGM2L1, PGM3, PGS1, PHACTR4, PHAX, PHLDB2, PHLDB3, PHTF2, PHYHD1, PI15, PI4K2B, PIAS3, PICK1, PID1, PIGH, PIGN, PIGS, PIK3CG, PIK3R4, PINLYP, PIP5K1A, PIPOX, PITPNB, PKD2, PKIB, PKM, PLA2G12A, PLA2R1, PLAAT1, PLAC8, PLCB4, PLCL2, PLCXD3, PLD5, PLEKHA3, PLEKHA6, PLEKHB2, PLEKHF2, PLEKHJ1, PLET1, PLIN1, PLK1, PLK4, PLN, PLOD2, PLP1, PLPP1, PLPPR2, PLRG1, PLS1, PLS3, PLSCR4, PLXDC1, PMP2, PMP22, PNKD, PNMA1, PNMA2, PNO1, PNOC, PNPLA1, PNRC1, PNRC2, POC1B, POFUT1, POGZ, POLI, POLR1A, POLR1B, POLR1F, POLR2B, POLR2K, POLR3GL, POMK, POMP, PON3, POU6F2, PPA2, PPBP, PPCS, PPHLN1, PPID, PPIE, PPIL4, PPIP5K2, PPM1A, PPM1K, PPME1, PPP1R3C, PPP2CA, PPP2R2B, PPP2R3A, PPP2R5A, PPP3CA, PPP3CC, PPP6R3, PPWD1, PRDM1, PRDM9, PRDX3, PRDX5, PREB, PREPL, PREX2, PRG4, PRICKLE1, PRIMA1, PRKAA1, PRKACB, PRKAR2B, PRKCD, PRKCQ, PRKCSH, PRMT3, PRND, PRNP, PROP1, PRPF38A, PRPF39, PRR13, PRR15, PRR15L, PRUNE2, PSAP, PSMA2, PSMB6, PSMC3IP, PSMC4, PSMD10, PSMD11, PSMD3, PSME3IP1, PSME4, PSMG2, PSPH, PTDSS1, PTGDR, PTGER2, PTN, PTPRK, PTX3, PUM1, PUS3, PUS7, RAB10, RAB11FIP2, RAB15, RAB18, RAB19, RAB28, RAB29, RAB30, RAB33B, RAB39B, RAB3C, RAB3GAP2, RAB40C, RAB6A, RAB6B, RABEP1, RABGAP1L, RABGGTA, RAD1, RAD23B, RAD51, RAD51C, RAE1, RAG2, RALB, RALGAPA1, RALGAPB, RANBP1, RANBP2, RANBP9, RANGRF, RAP2B, RAP2C, RARRES1, RASEF, RASGEF1B, RASGEF1C, RASGRP1, RASL11B, RAVER1, RBBP9, RBL1, RBL2, RBM11, RBM12, RBM43, RBM46, RBM4B, RBMS3, RBP4, RBX1, RCAN3, RCN2, RCSD1, RCVRN, RDX, REEP1, REEP5, RERG, RFC4, RFC5, RFK, RFX4, RFX7, RFXANK, RFXAP, RGS13, RGS3, RGS5, RGS7BP, RHBDF1, RHOD, RHOT1, RHPN2, RICTOR, RILPL2, RIMKLB, RIN2, RIPK3, RIT1, RNASE1, RNASE4, RNF111, RNF13, RNF14, RNF144B, RNF175, RNF185, RNF19A, RNF217, RNF220, RNF34, RNF4, RNF44, RNF5, RNFT1, ROBO2, ROPN1, RORC, RP2, RPA1, RPA2, RPAP3, RPE65, RPIA, RPL15, RPL21, RPL22L1, RPL7, RPRD1A, RPS27, RPS6KA3, RRAGA, RRM1, RRM2, RRP36, RRS1, RSPO3, RSRC1, RSRP1, RTN3, RTN4, RUNDC3B, RWDD3, S100A10, S100A14, S1PR1, SACK1D, SACM1L, SAG, SAMD12, SAMD4A, SAP18, SART1, SAT1, SATB1, SBDS, SBSPON, SC5D, SCARA5, SCD5, SCEL, SCFD2, SCP2, SCYL3, SDCBP2, SDHAF3, SDHB, SEC13, SEC23A, SEC63, SEH1L, SELE, SELENOK, SELENOT, SEMA4F, SEMA6D, SENP6, SENP7, SEPHS1, SEPTIN3, SEPTIN7, SERPINB2, SERPINB4, SERPINI2, SERTAD4, SETMAR, SF1, SF3A3, SF3B1, SFRP2, SFT2D1, SFXN2, SFXN3, SFXN4, SGCB, SGK3, SGMS1, SGO2, SGPP1, SH2B3, SHISA2, SHOC2, SHTN1, SIK3, SIKE1, SINHCAF, SIPA1L2, SIRT1, SIRT6, SIX6, SKA3, SKAP2, SLA2, SLAIN1, SLAMF1, SLBP, SLC10A4, SLC11A2, SLC14A1, SLC16A4, SLC16A7, SLC17A6, SLC1A1, SLC1A2, SLC1A3, SLC1A4, SLC20A1, SLC22A7, SLC25A13, SLC25A24, SLC25A29, SLC25A30, SLC25A41, SLC26A3, SLC2A2, SLC2A3, SLC30A7, SLC31A1, SLC33A1, SLC35A3, SLC37A2, SLC38A2, SLC39A1, SLC39A5, SLC39A9, SLC46A3, SLC48A1, SLC4A7, SLC51A, SLC5A12, SLC61A1, SLC66A3, SLC6A20, SLC71A1, SLC71A2, SLC7A6, SLC7A6OS, SLC7A8, SLCO1A2, SLIT3, SMAD1, SMAD4, SMAD5, SMAD9, SMAP2, SMARCA2, SMG8, SMO, SMOC1, SMPDL3A, SMYD1, SNAI2, SNAP25, SNAPC5, SNF8, SNRNP48, SNRPD1, SNTA1, SNTG1, SNX10, SNX16, SNX24, SOCS2, SOD1, SORBS2, SORD, SORL1, SOSTDC1, SOX30, SP140L, SPA17, SPACA5, SPAG7, SPARC, SPART, SPATA21, SPATA6L, SPATS2, SPIC, SPIN1, SPMAP2, SPOCK2, SPRED1, SPRTN, SPSB1, SPTBN1, SQLE, SQSTM1, SRP19, SRP72, SRSF1, SRSF10, SRSF2, SRSF6, SRXN1, SSR1, SSX5, ST3GAL6, ST6GALNAC5, ST8SIA4, STAG2, STAR, STAT1, STC1, STING1, STK26, STK3, STK38, STMP1, STS, STX18, STX1A, SUB1, SULT1E1, SUMO1, SUMO3, SUPT4H1, SUPT6H, SUPT7L, SVIL, SWAP70, SWI5, SYAP1, SYNC, SYNE1, SYNGR1, SYT11, SYT13, SYT4, SYTL3, TACR2, TADA1, TAF11, TAF1D, TAF8, TAF9, TAGLN3, TANK, TAT, TATDN3, TAX1BP1, TAX1BP3, TBC1D14, TBC1D20, TBC1D4, TBCC, TBCCD1, TBCEL, TBL1XR1, TBL2, TBX19, TCAF1, TCEAL1, TCEANC2, TCF12, TCF23, TCF7L2, TCHHL1, TCP11L2, TDO2, TDRD6, TEAD3, TENT4A, TENT5D, TERF1, TESPA1, TEX12, TF, TFB1M, TFCP2, TFF1, TFIP11, TFR2, TGFB1I1, TGFB2, TGFB3, TGFBR2, THAP11, THAP2, THAP8, THBS1, THBS3, THEM4, THOC1, THRSP, THSD1, THTPA, THYN1, TICRR, TIFA, TIMM22, TIMM44, TIMP4, TINF2, TIPE1, TKTL2, TLCD5, TLE3, TM6SF1, TM7SF2, TM9SF3, TM9SF4, TMBIM4, TMCC1, TMEM101, TMEM117, TMEM128, TMEM131L, TMEM140, TMEM141, TMEM143, TMEM147, TMEM14C, TMEM150A, TMEM156, TMEM161A, TMEM163, TMEM167A, TMEM167B, TMEM170A, TMEM171, TMEM176B, TMEM177, TMEM184A, TMEM213, TMEM215, TMEM220, TMEM229B, TMEM230, TMEM237, TMEM35A, TMEM37, TMEM39A, TMEM41B, TMEM43, TMEM45B, TMEM50A, TMEM68, TMEM79, TMEM87A, TMEM9B, TMOD2, TMPO, TMPRSS15, TMTC4, TMX3, TMX4, TNF, TNFRSF11B, TNFSF18, TNKS2, TNRC6B, TOM1L1, TOP3A, TOX4, TP63, TPD52, TPD52L2, TPI1, TPM1, TPPP2, TPRN, TPX2, TRA2A, TRAF3IP2, TRAF3IP3, TRAF5, TRAPPC12, TRAPPC4, TRAPPC6B, TREM2, TRIB2, TRIM11, TRIM2, TRIM23, TRIM46, TRIM9, TRMT13, TRMT1L, TRMT2A, TSC22D1, TSEN15, TSEN34, TSGA10, TSKU, TSN, TSPAN1, TSPAN12, TSPAN17, TSPAN33, TSPYL1, TSPYL4, TTC21B, TTC32, TTC39C, TTC9C, TTLL11, TTYH1, TUBGCP5, TUFT1, TUSC3, TVP23B, TWSG1, TXNDC17, TXNL4B, TYK2, U2AF2, UBA5, UBE2H, UBE2J1, UBE2N, UBE2V1, UBE2V2, UBE2W, UBE3A, UBE4A, UBL3, UBLCP1, UBQLN1, UBR3, UBR5, UBR7, UBXN4, UBXN8, UCHL5, UEVLD, UGDH, UGP2, UGT2A3, UGT8, UHRF1, ULK2, ULK3, UNC13D, UNK, UQCC4, UQCRFS1, URB2, USO1, USP1, USP10, USP20, USP27X, USP38, USP46, USP53, UTP15, VAMP1, VAMP4, VASP, VCAM1, VDAC2, VEGFD, VEZF1, VIPR1, VLDLR, VMA12, VMA21, VPS26A, VPS29, VPS36, VPS37A, VPS54, VSIG1, VSX1, VTA1, VTI1A, WAPL, WASF3, WASL, WDFY2, WDHD1, WDR20, WDR38, WDR44, WDR48, WDR74, WDR75, WEE1, WIF1, WIPF1, WNK4, WNT11, WNT16, WWP2, WWTR1, XDH, XPO4, XPO7, XPOT, YAF2, YARS2, YES1, YIPF6, YIPF7, YRDC, YTHDC2, YTHDF1, YTHDF3, YWHAB, YWHAE, YY1, ZACN, ZAP70, ZAR1, ZBTB44, ZBTB6, ZC2HC1B, ZC3H12A, ZC3HAV1, ZC4H2, ZCCHC12, ZCCHC9, ZDHHC17, ZDHHC9, ZFAND1, ZFAND4, ZFP69, ZFR2, ZMYND11, ZNF135, ZNF148, ZNF180, ZNF181, ZNF184, ZNF19, ZNF266, ZNF286A, ZNF3, ZNF304, ZNF32, ZNF341, ZNF345, ZNF382, ZNF408, ZNF420, ZNF438, ZNF45, ZNF483, ZNF502, ZNF511, ZNF566, ZNF567, ZNF576, ZNF583, ZNF644, ZNF667, ZNF674, ZNF710, ZNF713, ZNF75A, ZNF789, ZNF891, ZWINT, ZYG11B, ZZZ3
